Paper: PMC10970426
Source: Rummagene, which extracts columns of genes from supplementary tables. Genes are given as human symbols even where the study used another organism, and not in the table's order.

Column: ijms-25-03260.nxml-Table_2-Gene_Name
Genes (14): KRT40, KRT73, KRT77, KRT82, KRT32, KRT84, KRT1, KRT72, KRT16, KRT26, KRT7, KRT28, KRT15, KRT10
